Source: Rummagene, which extracts columns of genes from supplementary tables. Genes are given as human symbols even where the study used another organism, and not in the table's order.

Genes (44): ACTB, AMER1, ANKRD11, ARID1A, ASXL1, BCOR, BCORL1, BRD7, CAPN15, CHD4, CHEK2, COL6A3, CREBBP, CSMD2, CTNNB1, DGCR8, DICER1, DIS3L2, DROSHA, EP300, FGFR1, HDAC4, KRAS, LIN28A, LIN28B, MAP3K4, MAX, MLLT1, MYCN, NF1, NF2, NONO, PALB2, RBM10, RLIM, SALL1, SIX1, SIX2, TERT, TNRC18, TP53, WT1, XPO5, ZC3H18
Column: nihms896447.nxml--GENE
Caption: known COSMIC mutations, and all verified nonsense and frameshift mutations are provided in Supplementary **Table 1**  Selected mutations identified within the discovery and validation setsHugo SymbolTP53CTNNB1DROSHAWT1FAM123BDGCR8SIX1SIX2MLLT1MYCNBCORNONOMAXACTBCOL6A3MAP3K4ASXL1BRD7XPO5FGFR1CHD4RLIMNF2CREBBPCSMD2TNRC18CAPN15ZC3H18ANKRD11RBM10DICER1BCORL1ARID1AHDAC4KRASSALL1TERTLIN28ALIN28BDIS3L2PALB2CHEK2NF1EP300

Paper: PMC5712232
